Paper: PMC4359253
Source: Rummagene, which extracts columns of genes from supplementary tables. Genes are given as human symbols even where the study used another organism, and not in the table's order.

Column: oncotarget-06-755.nxml--Gene
Caption: compared to the results of VarScan2 and structural variant analysis by DELLY in Table **6**  Various assays on FL-HCC compared to whole genome sequencing resultsNumerousEGFRKRASTP53Mitochondrial genome
Genes (11): GOLGA6L2, FER1L6, PCSK5, FAM186A, TENM4, HLA-DRB1, FOXO6, MUC4, NEFH, DSPP, CPS1
